Paper: PMC7203448
Gene lists read by software from the paper's tables and supplementary files (Rummagene). Names were converted to human gene symbols, whatever the organism studied; row order is not kept.

Column: fonc-10-00501.nxml--Patient_ID
Caption: were considered as radiosensitive. The clinical characteristics of these 10 patients are shown in **Table 2**  Clinical characteristics of patients whose tumor was detected by microRNA (miRNA) microarrayC1C2C3C4C5T1T2T3T4T5p-value
Genes (6): C2, C5, CD4, C3, C4A, SLC25A5
